Source: Rummagene, which extracts columns of genes from supplementary tables. Genes are given as human symbols even where the study used another organism, and not in the table's order.

Genes (1271): C3orf62, CAPN7, OLFML2B, UPK2, TREX1, MMRN1, NPC1, NFE2L3, TSPAN17, ARMC9, MSH6, FEN1, PAXIP1, ZNF879, MORF4L1, RCSD1, CTBP2, TRMO, ERCC2, ERCC6L2, KDM2B, MALSU1, ACTL6A, SMC2, RNF25, KARS1, DDX1, EYA1, PENK, SAXO4, ZFYVE26, MFSD6L, KBTBD12, RAD51, ZNF837, PSORS1C1, TMEM39A, RHO, TSR1, RUVBL2, TRPM2, ALG2, HUS1, DYSF, TCTN1, REV3L, RFC2, MRS2, XIRP2, TPP1, NUDT1, PCDHB10, ATP23, CHAF1A, TRIM41, BIRC6, SFR1, DAPK2, UBQLN1, CEP104, RAD9B, ARHGEF10, RPS27A, DNHD1, RAB11FIP5, NUDT7, LCMT2, RUVBL1, HSPBP1, DRC11, MCTP2, UPF3A, DCLRE1B, EEPD1, CIB1, DUOX2, FAM81B, SPG7, TSPAN32, CSNK1A1L, ZNF695, UVRAG, PLCD1, LRWD1, SCARA3, METTL2B, MICAL2, GLOD4, AFG2B, DST, UBQLN4, OBSL1, USP3, UBE2W, CSF2RB, ZNF229, GLIPR1L2, FGFR2, MTNAP1, TMEM8B, HAL, NUDT6, CDKN2A, WRAP53, SETX, UGT1A3, PCM1, AP5Z1, DDRGK1, TRIP13, MNAT1, KLHDC1, NRIP1, APOA1, POLE, UGT3A1, UBQLN2, DHCR7, PRF1, MRPL20, GPRC6A, GDAP2, NAGPA, CHTF18, NLRP14, APLF, SMC1B, KCNAB3, DNAH17, ZNF528, PTPRS, TRIM28, MYO10, TMX4, GADD45G, NOTCH1, UBB, CHD1L, CENPM, DAP, RPA4, BMP2K, TLL1, LIG4, TP73, BPIFB3, APBB1, SFXN5, FANCC, MEN1, CYP11A1, CCNH, JARID2, VPS4A, CCDC38, SLFN11, ZNF586, HSPA9, CYP2C18, DNAJC1, FZR1, STAB2, BCCIP, ASCC3, NHEJ1, POLR2K, FBXO4, ARSG, NABP1, IGHMBP2, FOXM1, RPA3, ARAP3, ABHD4, NPAT, UBE2D3, EMSY, ARSD, SGCZ, MLH1, EIF2AK4, ZNF548, C5AR1, INO80C, TAOK3, RAD51B, INO80B, PIP5K1C, PGM2L1, HMGN1, PER1, CNTNAP4, RPS27L, CCDC88C, FAN1, DCLRE1A, NAXE, POLN, RRM2B, SMARCAD1, RAD1, DHRS2, H4C2, CD7, PEX13, CEP89, APC, ACSM1, POLL, SPAST, CSGALNACT2, MAPK7, HMGA1, SSRP1, POLK, CDC7, FUCA1, SMTNL1, C19orf44, USHBP1, NPSR1, TBC1D22A, CDCA7, EBF1, GALNT15, GGN, POT1, MTRFR, MVP, JMJD4, CR2, SLFN12L, TRPC7, LRRC55, PCNA, CUL4B, WDR87, PPP1R15B, POLH, ABCC12, EFCAB6, SLC60A2, PLB1, MAD2L2, ADAM28, GPSM1, RP1L1, ADAM15, ANKRD44, ZNF526, LFNG, SORL1, TTC5, TSC2, PLK3, COL4A6, CATSPER3, GTF2H1, FANCD2, HUWE1, PRDM2, FTO, RELCH, MACF1, ERCC6, XRCC5, RECQL5, ZW10, ERICH1, SDR42E1, CETP, FLNA, CCDC181, SHANK3, MCRS1, MATN4, ADAMTS14, RHNO1, EEIG2, FANCL, HECW1, ASB15, SALL2, MCPH1, RFC4, EXO5, POLR2E, MC1R, NCOA6, ELL, AS3MT, IFNB1, PBXIP1, XPO4, ZNF266, TMEM131, MLH3, TAF1C, TRPM1, APEX2, ZKSCAN3, ABCC9, G6PC2, TFPT, PMS2, VCAM1, SIGLEC5, MIB1, BLM, POLD3, IGFN1, TERT, MAN1A1, FIG4, CCDC66, FAM114A2, ACOT12, SAMD9, ARHGEF33, CUL9, RB1, UCHL5, DNAH7, UQCR10, PDE11A, ERICH3, RPL29, SIRT1, MYRIP, CRY2, CRYBG2, EVC, RP9, TLR3, CCDC144A, ECM1, ABRAXAS1, CCDC15, MYO7A, LCN10, CHEK1, BEST1, ZNF568, PLA2G12A, FLG2, SACS, SPRTN, NIPSNAP3A, HMGB1, INO80, ATAD3C, TDP1, CASP4, CCDC63, IMPDH1, UVSSA, CLDN5, ADAM29, FOXD4L3, KCNMB3, KATNA1, UNC45A, CCDC157, ANLN, GPRC5D, RBBP8, BMPR1A, TSTD2, CPZ, CCNO, MICU2, BOC, CHD7, ARHGEF38, FANCE, CHMP4C, CDYL2, HERC2, POLM, GPR162, PAXBP1, APTX, GCNT2, ALKBH8, RFC5, KIAA1586, HMGXB4, RPF2, ZCWPW1, BLTP1, HNF4G, STOML3, ARSI, XPC, ZYG11A, LMF1, DRG2, ESR1, DPH5, WDR33, KNG1, TIMELESS, MMACHC, FYCO1, INIP, GPATCH2L, ALG10, SELENBP1, USP20, ARAP1, KAT5, KATNAL2, SLCO4C1, ZMYND8, PKD2L2, CDK4, H2AX, CDKN2D, GPR35, PCBD1, PIK3C2G, GPC4, DPEP2, CLU, INTS3, RICTOR, BTG2, ULK1, KLHL7, FKBP7, SULT1E1, ZNF334, GJB6, PINX1, USP2, BFAR, C1orf185, TCEA1, CRLF3, RUNDC1, HMGB2, RASA3, TM9SF1, UBE2B, RNF175, UGGT1, ZFAND2A, PIGN, CD1B, CINP, TMPRSS11B, DCLRE1C, PRUNE2, PRPF19, SULF1, SVIL, HRNR, ABCB5, SAYSD1, SPANXN2, TSHB, POLB, XPA, EML3, PRSS57, PSMC6, LGR6, SMC6, CNMD, AARS2, SERGEF, LRR1, FAHD2B, ASPN, LMBRD2, PRDM5, PTK2B, FAAP100, TTLL6, NONO, TPPP2, UNG, CDH15, NTHL1, AKR1E2, OXT, ZNF208, ZNF713, KCNT1, ANKRD17, RBM14, RHOBTB3, LRRC43, SKIC2, NCOA3, KIF22, WRNIP1, CDCA5, ATXN7, POLQ, LMAN1L, IDO2, CDK7, WDR35, SWI5, TSC1, TRPA1, MMS19, RNF168, LAMC1, EXOC1, NRSN1, EXO1, RXFP4, GBGT1, NELFE, CLK1, EMID1, POLR2G, ERCC4, CCDC88A, ANKRD27, ZNF546, HASPIN, DOP1B, PTTG1, CETN2, SMC4, PSMC3, TEP1, MPG, PPP1R15A, ZNF599, DHRS4, SLX4, PAX9, FBXL12, PDE4D, RASSF6, UGGT2, RFT1, ZNF343, TET1, PARP2, KMT2C, BAZ1B, PTPRE, CEP68, ANKRD34B, GJA9, STUB1, HINFP, MCM10, ACVRL1, PNN, MMS22L, BUB1B, PSD4, ITPR2, PSG9, CYP2J2, BRME1, DTL, ARHGAP5, HMGCL, LGALS8, RNF8, NPM1, MCM9, COG7, CCDC191, RAD54L, ZSWIM7, ASPSCR1, CCDC81, TPK1, ECT2L, TDRD9, GTF2H5, SWSAP1, TMEM260, KIAA1755, ORC3, HARBI1, C11orf96, MYH7B, SLX1A, RAD21, PCK2, POLE2, CDH26, SLC5A4, CMKLR1, HAS1, CDC14B, PRRC2A, HIF3A, NPHS2, EBPL, CABIN1, RECK, NIBAN1, LOXHD1, DNA2, BTN2A1, RAD9A, CDK1, SSR2, MTHFD1, PPP3R2, TATDN3, BABAM1, FANCA, OGG1, BTBD16, CHRND, ZNF778, CDKN2B, RSPH6A, GEN1, SH3TC2, SMC1A, SAMD4A, MCM8, GSN, POLR2A, TSR3, SMAP1, UNC93A, EPDR1, ATG2A, PGK2, SAXO1, DMC1, GRIN2C, CCDC9B, PPP2R2C, BMP3, MSH2, SMC5, UBA52, DDI2, ZNF790, MKNK2, POLI, DLX2, RFC3, AGL, USP10, LRRFIP1, SURF6, TET2, DHX8, PPM1M, GALNT12, RFC1, PSMG2, UBE2V2, DNAAF5, PSMC4, KIN, FANCI, ATP13A5, CYB561D2, PCDHGC3, C1orf216, HEATR4, CASP8, GALNT5, OSBPL1A, CCDC88B, C16orf78, MTRF1L, MSH5, USP47, GEMIN4, CCDC60, ANO7, CDK2, RAD51AP1, DHX57, ZNF587, HNRNPU, MAMDC4, VPS4B, LIG3, UIMC1, SYCP2L, TRMT2A, VHL, ENDOV, AHI1, WDR73, TOX3, ANK2, ASTE1, NSMCE1, ARFGAP3, TOP2A, GCKR, GADD45A, DPY19L3, TDG, TAF7L, TLR10, JMY, SMARCA5, HSPD1, ELP3, ARHGEF5, ARMH4, COASY, ZNF439, RNF40, SERPINB5, ARL11, BACE2, TAPBP, POLR2B, HNF1B, SEMG2, STAC3, C12orf56, STYK1, XTBD1, PEX14, PLA2G7, RYR2, TRMT2B, PRR21, UBE2N, ZCCHC24, NACA2, RNF20, HIP1R, WDR90, PASK, TP53AIP1, ALKBH3, EYS, RASSF7, LPA, ABCA9, CACNA1C, UNC13A, NABP2, RFWD3, PSMD14, YY1, IL1R2, TCHH, PEX1, CCDC97, APPL2, POLD1, DNAH11, CALCOCO1, XRCC6, MAP3K1, CLHC1, SNX8, GIGYF1, ZNF354A, PRR12, ARID3C, BAIAP3, SYNJ1, UBE2T, NRIP3, SRCAP, ZNF573, MYH8, NOD2, KIAA1614, POLR2D, PSMC1, NOSTRIN, STRADA, RTEL1, ZFHX3, PLIN4, SSNA1, TMPRSS5, IFITM1, SPATA18, MRTFA, ABCC2, CRHR2, MEAK7, HRG, ALOX15B, PNKP, MDC1, RPA2, SLC25A2, CDC42BPG, MUS81, UBR5, VPS13B, MAD1L1, ULK4, TGFBR2, ACRBP, KALRN, KATNAL1, ZAN, NEIL3, PIK3R3, ZNF75D, PSD3, ATRIP, GBA3, SETMAR, LMO7, CTSB, CHD9, PTPN11, MST1R, ACP4, BDNF, MRNIP, AFM, DLL3, ZNF491, OAS3, CEP192, WNK1, KCNN4, TP53BP1, NEXMIF, SLAIN1, RPAIN, IDI2, EYA4, ZFYVE16, XDH, MTERF2, SLC67A2, ZNF248, SARM1, EID3, RAD23A, VPS13D, ZNF226, CPLANE1, MPHOSPH8, CENPF, GSG1L, ZNF135, CDH24, POLG, LIG1, TULP2, FAT1, STXBP2, SEMA6A, SOD1, CFAP184, MEGF11, CSNK1E, CCT6B, DCAF12L2, HPSE, REV1, GTF2H3, SMC3, MBD4, FAM174B, GPD2, SP100, MBD6, LSS, OOEP, CFAP65, NLRP11, ZMIZ1, ANKZF1, CFAP43, ADORA2A, XRCC1, PITPNM2, RAD18, SPATA4, GPR149, UBR2, PARP4, BRCC3, HUS1B, EEF1E1, ERAP2, PARPBP, JMJD7-PLA2G4B, CAPN5, DDB1, FANCF, LGALS3BP, PLEKHG6, FAAP20, AFG2A, POLA1, TAF1B, PPM1D, SFPQ, RBX1, ADPRH, POLR2C, HOXD9, ERCC1, WRN, SAMD9L, PRAMEF11, GCNT7, RDM1, EPC2, RAD54B, PRMT6, FAAP24, GPR17, CRY1, RBMXL1, CNTNAP2, FCHSD1, MX1, FMN1, FIGNL1, CFAP251, EEF2K, VIPR2, FOXP1, HMGA2, CAGE1, RAD52, CATSPERG, WDR48, TMTC1, ALKBH2, PARP1, RIOK2, ACTR5, PAX5, WDR31, EML6, CASP12, ZBTB32, NEIL1, CHM, CHAF1B, SHISA2, ACTR8, APIP, POTEH, USP1, RBMX, EDA2R, WT1, MGAM, PTGER4, IDUA, DNMT3A, FANCG, KIAA0319, AXDND1, NEIL2, XRCC4, PTHLH, AMBN, RBM14-RBM4, MYH14, PMS1, ATAD1, MGMT, SELP, RAD21L1, ZNF763, PSMB11, BACH1, LSP1, POLG2, SLC30A9, ACE, THADA, USP28, MAT2B, ATXN3, NPHS1, CHST9, CDC20, SHPRH, CNTLN, PCLAF, AQP2, UPF1, RBM43, APEX1, ITPR1, MYH1, TRIM16, OVCH1, FHAD1, ZNF257, RITA1, SLC4A7, MARVELD2, VWA8, OPRK1, UBE2A, CTH, TSPAN11, EYA3, TREX2, NOS1, THNSL1, PIWIL3, PYGB, GPATCH1, TOPBP1, RAD17, CAPN13, ZNHIT1, NUP210, SPZ1, ALKBH4, DPEP1, ARHGEF28, ANKRD13A, GYS2, NSMCE2, MDM4, FER1L5, ERCC3, STX2, CDHR3, GNLY, MORF4L2, ARHGAP11A, ERCC5, POLD2, GPR150, TTC17, HAGH, ZNF732, SERPINE3, RANBP9, CAPN8, EFHB, TCTN2, ATP7B, EPB41L5, TYMS, CAMKK1, XRCC3, USP7, NSMCE3, TRIP12, IFIH1, TICRR, EME2, GTF2H2C, NOP2, ZMYM6, CPN2, MLLT10, LAMB1, NAGK, PTH2R, BAP1, PSG6, CCDC69, HES6, PROM1, ROBO4, ANKK1, AKR1C2, SPG11, CPLX3, UBQLN3, CCDC12, TDP2, GTF2H2, EYA2, LONP1, ERCC8, KIF13A, AP5S1, POLD4, LTV1, H2AC12, KDM5B, ABL1, PLK4, FGFBP1, ENTPD4, CLSPN, PRKDC, BABAM2, RHBDL1, AKR1C4, POLR2F, PDK4, CEP164, CDH16, SUSD2, RMI1, SMUG1, DUOX1, HAUS3, RET, FBXO6, SUPT7L, XAB2, C11orf65, SERPINB9, KCNA10, AQP7, RBL1, ASF1A, GPRIN3, ECSIT, RPA1, MPL, BCL2L12, CNGA1, NIN, KIF27, ZFTRAF1, TRIM37, TEX15, RAD51D, NFRKB, SFRP2, ROS1, TAOK1, NCAPD3, SOX4, NVL, ALKBH7, PSG5, OLAH, STEAP1, FAM194C, SYT15, GIMAP7, ZNF283, ZNF493, TCF7L2, CUL4A, ZNF267, CCBE1, CLMN, TENT4A, ZRANB3, NUDT2, MSH3, RAD23B, DPP7, FBXW9, MED13, FXYD3, ITGB7, ZSCAN32, MAP6D1, GRM4, OTUB1, TMEM225, SCUBE2, BCOR, ALMS1, VCP, MFSD11, TACC3, SNX32, POLR2H, SUMO1, CYP4F22, FANCM, LRRN1, TAS1R1, TTC3, ZNF880, SMG1, MUTYH, ASB8, TTC27, TMCO4, ETV2, ALKBH6, ARID1A, POLR2L, TRNT1, FANCB, FGD3, GPI, DNAAF4, CRNN, TIGD6, ASCL3, MNS1, BTBD18, BPIFC, SUPT16H, FAM3B, PCDHB13, ABRAXAS2, PXDNL, SPTBN5, RALY, CDK9, CYP2C8, ZNF335, GTF2H4, RECQL4, TUBAL3, KLHL17, NECTIN1, PARP3, SPATA31E1, VPS13C, SMAD4, TPH1, NOC2L, ISM2, GNRH2, CSNK1D, ANKRD30A, TCHP, CATSPERT, INO80E, EME1, MAPK13, ATP8B3, NSMCE4A, NBEAL2, KLHL33, DDX60, ALKBH1, TONSL, EXTL1, PSMC5, POLR2I, TRMT10B, DDB2, NGLY1, HOXB13, UBC, TGIF1, MSH4, ATRX, ALKBH5, LXN, ATP1A2, ZNF318, COX11, POLR2J, CSF3R, FLOT2, DNAAF8, NF2, FASTKD1, SPATS1, ERMARD, ME2, TNFRSF6B, GIMAP8, SPHK1, INO80D, PPIP5K2, TTLL3, TNP1, BMS1, MATN2, CHRNA4
Column: 41523_2021_279_MOESM2_ESM.xlsx-Supp_Table_3_Gene_Summary-Supplementary_Table_3
Caption: RAD51D, CDH1, BARD1, PTEN, MRE11A, BRIP1, STK11, RAD50 and NBN and 1303 candidate genes (**Supplementary Data**)  Supplementary Data 1

Genes (1288): EYA1, DCLRE1C, POLR2K, EXTL1, GIGYF1, LMAN1L, NVL, STUB1, C1orf216, USP10, CHD7, VHL, GPI, CCDC181, RHNO1, G6PC2, SPANXN2, TMEM131, PLA2G7, POLR2L, GALNT15, CETN2, FAM114A2, HPSE, MRTFA, EXOC1, HMGB2, SMC6, DHRS2, DYSF, USP7, CEP68, CCBE1, PTEN, C3orf62, SSNA1, TNFRSF6B, PALB2, ARHGEF38, SLCO4C1, ACTR5, WT1, PKD2L2, PRDM5, ALOX15B, VPS13B, NABP2, EME1, ANKZF1, PIK3C2G, RFC4, ACRBP, PIGN, CCNH, CNMD, APTX, SPTBN5, ATP23, TAS1R1, FEN1, ARAP1, MMS22L, ACTR8, POLG, USP3, POLR2J, MPL, TMPRSS5, CDH26, NF2, MYH1, CCDC9B, PSMC5, ORC3, POLE2, SYNJ1, EIF2AK4, GPR149, PRF1, NOP2, ZCWPW1, ZNF713, TTC17, ARHGEF10, KLHL33, EVC, MICAL2, SMC4, IGFN1, ABCB5, ALG2, MAD2L2, RITA1, PARP2, UBQLN2, EID3, NEIL2, PIK3R3, ITPR1, OOEP, CYP2C8, CNGA1, RP9, WNK1, EEF1E1, ZNF763, TP53AIP1, GTF2H3, BLM, TLL1, ANLN, EPC2, VWA8, MED13, PPP2R2C, RUNDC1, ZNF318, ALKBH8, RAD54L, CSNK1A1L, NEIL3, MYH7B, BEST1, PLA2G12A, PPM1M, CCDC144A, DPH5, JMY, SGCZ, ABCC12, OTUB1, DNAH7, GPATCH2L, CCDC191, PSMC6, LFNG, ASB8, GJB6, ASPN, MAP3K1, KCNT1, HNF4G, FGD3, CDH16, CENPF, ECM1, SACS, TGFBR2, IFNB1, RECQL4, UBE2T, RAD21L1, PSMG2, CHD1L, ZNF226, TUBAL3, CYP2C18, PAXIP1, TMCO4, CLU, ERCC4, ALKBH5, CSF3R, TSPAN17, NUDT7, MUTYH, MAN1A1, UBE2N, CEP104, SELENBP1, NELFE, CHST9, TATDN3, ZNF778, RPA2, RBMXL1, ZKSCAN3, UVSSA, MNAT1, ERCC6L2, ULK4, NAGK, ANKRD27, PDK4, RAD51AP1, SLC5A4, LIG3, TET2, ZNF343, ACVRL1, PAX5, RAD54B, SERPINE3, PXDNL, ANKRD30A, PLK3, PCDHGC3, PGM2L1, LMBRD2, TPH1, TMEM39A, POLR2B, GADD45G, GPR35, ERAP2, HSPBP1, MX1, CMKLR1, EEF2K, C11orf65, POLG2, POLR2A, PTK2B, RPS27L, UBE2D3, ASCC3, TRPM2, MARVELD2, FANCB, ALG10, DDX1, SETMAR, REV3L, TRMT2A, NPHS2, UBE2V2, SAXO4, TDRD9, FANCE, CHMP4C, SMARCA5, KIN, ZMYND8, ZNF266, AKR1C2, DUOX2, XRCC5, RB1, EMSY, XRCC6, ATR, AARS2, POLD4, NHEJ1, POLE, ABRAXAS1, LRRN1, FAM3B, CINP, UPF3A, KATNA1, ARSG, DNAH11, NABP1, BABAM1, KCNAB3, MSH2, AFM, HNF1B, SELP, ERCC1, DHX8, FYCO1, CRY1, PPP1R15B, PER1, MMRN1, UVRAG, AQP2, CLK1, ZMIZ1, ZNF354A, HOXD9, RAD9A, SIGLEC5, NPM1, TRPM1, PSMC4, ERCC2, UBC, CACNA1C, CCDC88A, RPA4, RECK, LIG1, LGR6, RCSD1, POLB, METTL2B, SPZ1, SPAST, CAPN7, SLAIN1, SMC1A, OBSL1, TRIP13, CCDC15, APOA1, ZAN, TULP2, UBQLN4, ZNF493, ANKRD34B, COX11, DPY19L3, CAPN13, PEX13, ELP3, TRPC7, TSHB, HMGA2, SPG7, C11orf96, RFWD3, TRMT10B, H2AX, TTC27, LAMC1, CHAF1A, CHRNA4, BAP1, PRPF19, HAL, MICU2, ARAP3, FZR1, BTBD18, ENTPD4, ERCC5, RELCH, ARSD, FOXD4L3, AHI1, ZNF334, AGL, RYR2, UBQLN3, BAIAP3, TEP1, PTH2R, KAT5, ATP8B3, BMPR1A, PYGB, GPRC5D, TSPAN11, CSNK1E, FAN1, TSC2, HUS1B, SAMD9L, CASP8, SCUBE2, PSMC3, GTF2H2C, CLMN, RUVBL1, TSC1, NECTIN1, MTERF2, GALNT12, ZYG11A, PCM1, NPSR1, TLR3, RECQL5, SMC1B, PCDHB13, AFG2B, MRPL20, MAPK7, SHANK3, CCDC66, PCBD1, MMACHC, DLX2, BRCC3, RAD51, KIF27, GSN, ZNF573, C12orf56, MSH6, ZNF208, SAMD9, POLR2I, ZRANB3, ZNF75D, ZNF546, CRY2, ATP1A2, ALKBH2, NFRKB, MORF4L2, POLD3, MBD6, UBR5, WDR87, SOX4, EMID1, FXYD3, MRE11, INO80D, ADAMTS14, SFPQ, TMPRSS11B, ATG2A, HAUS3, NPC1, PARP3, TSR1, APC, SUPT16H, PTGER4, HUS1, HAS1, DCAF12L2, UBQLN1, CCDC88C, SWI5, CCDC97, GNLY, CEP164, CCDC12, BMP2K, AHNAK2, FAAP100, ALKBH4, RRM2B, ANKRD13A, RPL29, FAHD2B, MEGF11, RAD52, NLRP14, CHD9, CATSPERT, MATN2, ZNF248, TPK1, POLR2E, KLHL7, BFAR, HNRNPU, XAB2, XRCC4, EPB41L5, MSH3, LIG4, TMTC1, STX2, PSORS1C1, KIF22, FAAP20, ZNF135, IDO2, NUDT1, ASF1A, TENT4A, ABCA9, BTBD16, CDCA5, CDC14B, SLFN12L, CDK2, RET, VPS13D, XDH, MCM9, TRPA1, POLR2H, KIF13A, NLRP11, ATAD1, TIMELESS, ERMARD, PSG6, ZNF586, PRDM2, DNHD1, MAP6D1, NRSN1, TLR10, PCK2, MYH14, MATN4, STRADA, RTEL1, ARHGAP11A, LMO7, POLA1, RAD51C, TCTN1, RBL1, VPS4A, NTHL1, ALKBH3, UBE2A, CCNO, SURF6, ZNHIT1, CDH24, ATRIP, EFCAB6, ATM, UGT3A1, XPC, SCARA3, CR2, PTHLH, LRRFIP1, POLR2C, OLFML2B, LSS, WDR73, KARS1, PTPRS, FASTKD1, MDC1, SMARCAD1, FAM194C, CTSB, DAP, RPS27A, BACE2, ROS1, MBD4, GJA9, ARHGAP5, GIMAP7, DNAAF4, TOPBP1, SUPT7L, RFC1, ZNF695, MUS81, PEX14, MCTP2, CPN2, RFC2, SALL2, IGHMBP2, SMAD4, SMC2, FOXP1, MYRIP, SLC60A2, RMI1, KCNN4, IFIH1, NAXE, SHPRH, XRCC3, ACSM1, ALMS1, ATAD3C, DNAJC1, EEIG2, TIGD6, RPF2, ZNF837, HMGA1, DCLRE1A, CD7, MYO10, TAF7L, CHM, NPHS1, NCAPD3, HIF3A, GPD2, ROBO4, ZNF491, SLFN11, COASY, NSMCE3, SUMO1, ATP7B, TMX4, TMEM225, CFAP251, FANCC, GBGT1, ZW10, EXO1, CAGE1, UQCR10, ATP13A5, PSD3, FKBP7, RPA3, XIRP2, CIB1, ESR1, GPRIN3, PEX1, PSD4, TMEM8B, USP2, NRIP3, SMTNL1, RAD51B, TAF1B, TICRR, CNTNAP2, NEXMIF, NEIL1, RAB11FIP5, BOC, STXBP2, KDM5B, TNP1, ECSIT, ZNF283, LOXHD1, BRME1, NIBAN1, PINX1, HSPD1, INTS3, NGLY1, FBXL12, AKR1E2, PSMD14, APLF, POLD1, PRMT6, TPPP2, MLLT10, UPK2, PPIP5K2, BAZ1B, FANCD2, FLG2, PSG5, JMJD7-PLA2G4B, HINFP, NIPSNAP3A, GDAP2, RIOK2, ZNF790, LSP1, PPM1D, VPS4B, FAT1, GTF2H2, OPRK1, IFITM1, CTH, CCDC38, PRRC2A, RFT1, USP1, ISM2, TET1, PCDHB10, CYB561D2, APBB1, BCCIP, TREX2, SAMD4A, PENK, NOD2, WDR90, CDCA7, USP47, FLNA, TDP2, MORF4L1, SMAP1, STK11, HMGXB4, LRWD1, POTEH, TCTN2, APPL2, FANCI, LTV1, TAOK3, UNC93A, CSF2RB, RAD23B, RASA3, ACOT12, ARMH4, GLOD4, TTC5, TEX15, DUOX1, DDX60, EYA3, DNAAF8, COL4A6, ZSCAN32, HUWE1, DDB2, INO80B, JARID2, RNF168, C1orf185, LXN, CD1B, XRCC1, TYMS, CATSPERG, SLC30A9, PARP1, NOC2L, DPP7, SPATA31E1, GRM4, MMS19, XPO4, ALKBH7, BMS1, AQP7, BUB1B, PSMB11, H4C2, RAD51D, WDR33, PPP3R2, CDH15, SLC67A2, ADAM28, MNS1, ZNF568, CHAF1B, POLQ, SLC4A7, HERC2, CCDC157, ZNF257, SOD1, MVP, MTRFR, RBM14-RBM4, NUDT2, TAPBP, PLEKHG6, BPIFB3, CLHC1, ABL1, MIB1, RFC5, LCN10, WRAP53, STOML3, ATXN7, UNC45A, ERCC3, MDM4, EYA4, TPP1, RHO, ABCC9, PRAMEF11, INO80E, FOXM1, NOSTRIN, SVIL, PCNA, MFSD11, UGGT1, EML3, TCHH, CDC20, APEX1, TTLL3, RASSF7, RAD50, CPZ, C5AR1, POLM, CCDC81, COG7, INIP, GPATCH1, PGK2, IMPDH1, CENPM, WDR31, TREX1, RAD1, SDR42E1, GPR162, ASB15, TSTD2, EME2, CUL4A, DHCR7, UIMC1, SRCAP, TTC3, SYCP2L, NOS1, RAD18, EEPD1, CCDC60, HSPA9, CUL4B, CNTNAP4, NSMCE4A, C16orf78, CRNN, FAM81B, TCF7L2, SPATS1, RAD17, GTF2H5, OLAH, GIMAP8, KMT2C, PTPN11, DTL, SULF1, TOX3, POLR2G, SPATA4, DNAH17, ZMYM6, HEATR4, RXFP4, PAX9, UGGT2, BABAM2, ACP4, NSMCE2, H2AC12, RBMX, MPG, KBTBD12, DNA2, SUSD2, AKR1C4, DDB1, IDUA, CSNK1D, CRLF3, ZNF335, PAXBP1, STYK1, TSPAN32, FMN1, EYA2, GPRC6A, FTO, MACF1, RFC3, MFSD6L, MCM10, FBXW9, ARHGEF5, TSR3, CHRND, ARID1A, REV1, RNF20, SPHK1, CSGALNACT2, MAD1L1, MTNAP1, ASPSCR1, HMGCL, PLIN4, EXO5, POT1, CDKN2A, UCHL5, NOTCH1, EDA2R, DNMT3A, AP5Z1, AXDND1, CDH1, CLSPN, PPP1R15A, MYH8, BACH1, POLR2F, CDK1, ERICH1, TCHP, SIRT1, BTG2, SLC25A2, FBXO6, BCL2L12, GTF2H1, POLN, FCHSD1, TTLL6, ALKBH6, FLOT2, CDKN2B, HASPIN, HAGH, RNF175, RHOBTB3, MCPH1, CYP2J2, TRMT2B, TBC1D22A, ZFYVE16, ZNF229, MKNK2, ADPRH, TRIM28, TRMO, FIGNL1, RAD21, ME2, HIP1R, PLCD1, MC1R, DOP1B, CASP4, WDR48, BMP3, POLD2, ZBTB32, TCEA1, MAT2B, ABCC2, TRIM41, MGMT, EML6, GPC4, SKIC2, RBBP8, FIG4, MLH3, DMC1, NCOA3, EBPL, MPHOSPH8, CDK9, ULK1, ERCC6, CALCOCO1, TAOK1, FANCG, ERICH3, VPS13C, TM9SF1, UBR2, SPATA18, STEAP1, ARHGEF33, FGFR2, TERT, ETV2, KIAA1755, ZNF439, CASP12, OVCH1, IL1R2, NUDT6, PIP5K1C, POLK, KLHDC1, CAMKK1, TP73, FBXO4, INO80, LCMT2, DST, AFG2A, CYP4F22, HES6, CAPN8, BRIP1, MALSU1, RAD23A, FUCA1, CFAP184, RBM43, GSG1L, DAPK2, CNTLN, ACTL6A, RNF8, HMGN1, UBE2B, IDI2, DRG2, ZFHX3, DDI2, RINT1, RHBDL1, TGIF1, MYO7A, LRRC43, CEP89, ZNF267, RICTOR, GNRH2, TRIM16, ITGB7, MCRS1, CDK7, SEMA6A, POLI, CUL9, RALY, RUVBL2, GPR17, GRIN2C, ZNF599, FANCM, SORL1, GGN, RECQL, VCP, PSG9, CRHR2, KCNA10, ZNF528, CLDN5, DHRS4, ANKK1, PASK, ZCCHC24, CHEK1, MRNIP, CDHR3, GALNT5, CDKN2D, HRNR, XPA, ARID3C, MCM8, KALRN, SLX4, PNN, ARFGAP3, TRIM37, WRNIP1, EBF1, UNC13A, LONP1, EPDR1, HOXB13, AP5S1, PSMC1, FAAP24, USHBP1, GPSM1, ERCC8, ZNF732, RSPH6A, PRKDC, GLIPR1L2, PARP4, NBEAL2, CFAP43, CDK4, ATXN3, USP20, ZSWIM7, CDC42BPG, CPLANE1, CCDC63, SNX32, DNAAF5, ELL, OSBPL1A, PROM1, ZNF548, LMF1, RBM14, EFHB, ZNF879, FANCL, MAMDC4, GBA3, ANO7, SWSAP1, CFAP65, SFR1, SMUG1, HMGB1, TOP2A, PRR21, SPRTN, EYS, ZNF587, ADAM15, GCKR, SERPINB5, ADAM29, SP100, MSH5, ECT2L, RP1L1, JMJD4, MLH1, CCDC69, APIP, CHTF18, KDM2B, SSRP1, POLR2D, CEP192, MEAK7, RASSF6, STAB2, ZNF880, XRCC2, NCOA6, HECW1, TMEM260, GCNT2, PRSS57, NUP210, TP53BP1, UBE2W, PRUNE2, PLK4, RBX1, POLL, KIAA1614, MSH4, MRS2, KNG1, FANCF, TAF1C, BLTP1, SETX, OAS3, SFXN5, OXT, TFPT, CETP, DDRGK1, YY1, LAMB1, DPEP1, KATNAL1, MGAM, RPAIN, GCNT7, ARHGEF28, PARPBP, TRIP12, NRIP1, CCDC88B, NFE2L3, SYT15, SHISA2, PRR12, LRRC55, PMS1, UGT1A3, PITPNM2, LRR1, CDC7, XTBD1, GYS2, TACC3, CCT6B, CAPN5, ASCL3, AS3MT, AMBN, UPF1, BARD1, BPIFC, TP53, PTPRE, MAPK13, TRNT1, ANKRD17, BTN2A1, GPR150, SSR2, ARL11, SPG11, GEMIN4, BDNF, CYP11A1, USP28, PBXIP1, SMG1, PNKP, SERGEF, MTHFD1, PTTG1, VCAM1, PLB1, SAYSD1, RPA1, NSMCE1, DRC11, ZNF526, ITPR2, C19orf44, CDYL2, HRG, DCLRE1B, KATNAL2, ZFYVE26, THADA, KLHL17, ANK2, ZFAND2A, BIRC6, FANCA, SH3TC2, TDG, MTRF1L, ATRX, ADORA2A, NACA2, CHEK2, ALKBH1, SNX8, KIAA0319, CRYBG2, PIWIL3, UBA52, BCOR, CATSPER3, SLX1A, HARBI1, PMS2, WDR35, RNF40, FER1L5, LGALS3BP, APEX2, LPA, UBB, ARSI, RAD9B, FGFBP1, MEN1, SMC5, NAGPA, RDM1, ARMC9, PDE4D, TDP1, TONSL, SEMG2, GEN1, GTF2H4, DHX57, INO80C, ABRAXAS2, SMC3, ENDOV, OGG1, NONO, ASTE1, CPLX3, DPEP2, STAC3, ABHD4, GADD45A, LGALS8, WRN, KIAA1586, NIN, NPAT, FHAD1, SULT1E1, CABIN1, SERPINB9, UNG, PDE11A, MST1R, PCLAF, CTBP2, POLH, ZFTRAF1, SARM1, KCNMB3, ACE, SFRP2, RNF25, SAXO1, DLL3, ANKRD44, THNSL1, VIPR2, FAM174B, RANBP9
Column: 41523_2021_279_MOESM2_ESM.xlsx-Supp_Table_3_Gene_Summary-Unnamed_1
Caption: RAD51D, CDH1, BARD1, PTEN, MRE11A, BRIP1, STK11, RAD50 and NBN and 1303 candidate genes (**Supplementary Data**)  Supplementary Data 1

Genes (25): CEP192, GEN1, ATM, CENPF, CTH, ARMH4, BLM, ALKBH3, ACRBP, H2AC12, CCDC60, HAL, DCLRE1A, CHEK2, AXDND1, FANCM, HSPBP1, ALKBH1, KATNA1, FANCF, FANCL, APEX1, BUB1B, GALNT15, BCCIP
Column: 41523_2021_279_MOESM2_ESM.xlsx-Supp_Table_4a_Recurrent_LoF-Unnamed_13
Caption: RAD51D, CDH1, BARD1, PTEN, MRE11A, BRIP1, STK11, RAD50 and NBN and 1303 candidate genes (**Supplementary Data**)  Supplementary Data 1

Genes (84): RBL1, PLK3, KATNA1, SMUG1, FANCC, DCLRE1A, BLM, FANCL, UNG, MC1R, USP7, EYA4, ZNF493, GEN1, ERCC4, MLH1, MSH2, PARPBP, SLC67A2, ORC3, XRCC1, MCPH1, ALKBH3, PLK4, RASSF7, LIG4, BUB1B, PARP4, MUTYH, PER1, NPM1, HMGXB4, MLH3, PRF1, ARMH4, XPC, FANCB, BABAM2, BCCIP, ACRBP, PARP1, FAAP20, ATAD3C, XRCC3, MDM4, BABAM1, OSBPL1A, PYGB, RXFP4, HSPBP1, NRIP1, ZNF695, APEX1, USP2, TPP1, PARP2, RAD51B, CCDC60, HOXD9, APEX2, CDCA7, RAD51, BAP1, ERCC1, STRADA, ZKSCAN3, FANCF, ABRAXAS1, DPEP1, MPG, ELL, NEIL3, LRWD1, NEIL2, XRCC5, RAD54B, NEIL1, ALKBH1, OGG1, HAL, ZNF135, CLK1, RAD51D, FANCE
Column: 41523_2021_279_MOESM2_ESM.xlsx-Supp_Table_4b_Recurrent_MS-Unnamed_26
Caption: RAD51D, CDH1, BARD1, PTEN, MRE11A, BRIP1, STK11, RAD50 and NBN and 1303 candidate genes (**Supplementary Data**)  Supplementary Data 1

Paper: PMC8196173
